Paper: PMC4607060
Gene lists read by software from the paper's tables and supplementary files (Rummagene). Names were converted to human gene symbols, whatever the organism studied; row order is not kept.

Column: dddt-9-5579.nxml--Gene
Caption: primer sequences of targeted genes used in the polymerase chain reaction are listed in **Table 1**  Primer sequences for real-time polymerase chain reactionE-cadherinβ-cateninMMP-2MMP-9Sp1VEGFCD34GAPDH
Genes (5): CD34 GAPDH MMP2 MMP9 VEGFA
